Paper: PMC5682096
Gene lists read by software from the paper's tables and supplementary files (Rummagene). Names were converted to human gene symbols, whatever the organism studied; row order is not kept.

Column: ECAM2017-7236436.nxml--Gene_Name
Caption: The 65 active compounds interact with 185 target proteins, as shown in **Table 2**  Related targets of potential compounds in BSSABATACSL1ACSL4ADAADH1AADH1BADH1CADORA2AADRA1AADRA1BADRA1DADRA2AADRA2BADRA2CADRB1ADRB2ADSSAGXTAHCYL1AKR1B1ALADALDH5A1AMY1AAMY2AAPOBARATP5BBCHEBCL2BTKCA1CALM1CASP3CATCCKCCNA2CDC25BCDK2CETPCHATCHEK1CHI3L1CHRM1CHRM2CHRM3CHRNA2CHRNA7CITED1COL1A1COL7A1CTRB1CTSDCYP1A1CYP1A2DNPEPDPP4DRD1DRD2EDNRAENPEPENPP7ERBB2ESR1ESR2F10F2F7FABP1FOSFOSL2G6PCGABRA1GABRA2GABRA3GABRA4GABRA5GABRA6GAP43GCGRGFAPGIG18GLRA1GLUD1GOT1GOT2GRIA2GSK3BGUSBP1HK1HMGCRHPHSD17B6HSP90AB1HTR2AIGF2IGHG1IL10IL6INSKCNH2KCNMA1KDRLCTLEPRE1LEPREL2LPLLTA4HMAOAMAOBMAPK14MAT1AMAT2AME2ME3MOGAT2MPONCOA1NCOA2NOS1NOS2NOS3NQO2NR1I3NR3C1NR3C2NTRK2OATOTCOXCT2P4HA2PCYT1APDE3APDHXPDX1PGRPIK3CGPIM1PKIAPKM2PLA2G1BPLAUPLGPNPPON1PPARAPPARDPPARGPPARGC1APRKACAPRKCBPRSS3PTENPTGER3PTGS1PTGS2PTPN1PYYRAC1RBP2RHORXRASCDSCN5ASDHASELPSERPINE1SISLC22A5SLC25A10SLC2A2SLC6A2SLC6A3SLC6A4SOAT1SOD1SP1SRCSREBF1SREBF2SUCLA2TEP1TNFTXNRD1UCP2UCP3
Genes (182): CYP1A1, NOS2, ATP5F1B, PTGS1, UCP3, ADORA2A, NOS1, CDC25B, KDR, SCD, AGXT, SELP, HSP90AB1, FABP1, GLRA1, TXNRD1, RAC1, ESR2, EDNRA, AHCYL1, HK1, OTC, ADRB2, ALDH5A1, CAT, ME3, GRIA2, HMGCR, PYY, PPARA, P3H3, SERPINE1, MAOA, ME2, GAP43, NCOA1, SOD1, FOSL2, PTGS2, GOT2, PLAU, CHRM2, ACSL4, PNP, NR3C2, BCHE, OXCT2, ADA, CALM1, SLC2A2, KCNMA1, TEP1, FOS, ADH1C, PLG, PIK3CG, ACSL1, F7, OAT, SLC6A2, LPL, P4HA2, ADH1A, HTR2A, AKR1B1, ADH1B, IL6, CDK2, CYP1A2, ADRA2A, NR1I3, IL10, PRSS3, IGF2, CHRNA2, RHO, CTRB1, GSK3B, F2, INS, NOS3, CITED1, ENPP7, ADRA1B, NCOA2, ADRA1D, SLC6A4, DRD1, GCGR, PPARG, KCNH2, PKIA, HSD17B6, ERBB2, PDX1, PIM1, PCYT1A, CCNA2, COL1A1, MAT2A, PRKACA, BCL2, SLC25A10, PON1, PTGER3, NQO2, MOGAT2, NR3C1, GABRA6, SREBF2, SDHA, GOT1, CHAT, CHRNA7, RBP2, CASP3, ENPEP, PLA2G1B, DNPEP, MAOB, PKM, PDE3A, MAT1A, SREBF1, GABRA3, CHI3L1, MPO, CTSD, PRKCB, LCT, GABRA4, SLC6A3, PTPN1, GABRA5, AMY1A, MAPK14, CHEK1, PPARGC1A, LTA4H, BTK, PGR, GFAP, CHRM1, CCK, P3H1, DPP4, GABRA2, SI, CHRM3, SOAT1, ADRB1, NTRK2, ABAT, AR, GLUD1, HP, COL7A1, G6PC1, SRC, PDHX, ADRA2B, AMY2A, PPARD, CA1, RXRA, ADRA1A, APOB, F10, DRD2, SLC22A5, ADRA2C, ALAD, GABRA1, CETP, TNF, ADSS2, UCP2, PTEN, SUCLA2, SP1, ESR1, SCN5A
